Paper: PMC11101681 (part 12 of 25)
Source: Rummagene, which extracts columns of genes from supplementary tables. Genes are given as human symbols even where the study used another organism, and not in the table's order.

Column: mmc8.xlsx-SAINT_NT_Analysis_POLE4_vs_GFP-Prey
Genes (1224): SURF4 TM9SF3 RPS4X XRCC5 CAMSAP1 HACD3 SORD NUP205 USP39 EXOSC9 SLC25A11 SON DARS2 NUP214 AGPS NUFIP2 NARS1 PRPF40A TIPRL RUVBL2 PPP1R9A CRNKL1 EML4 YKT6 NOP56 LIMA1 GSTK1 SFPQ TPP2 CYB5B EIF3D EIF4A1 RARS1 GNA11 COLGALT1 NELFB EIF3L PIH1D1 MAP4 NSUN2 EMSY ATP5MG SSR4 HSDL2 SGPL1 TRAP1 PDCD11 STRN3 SLC25A4 SET NUP58 RBM17 GANAB POLDIP3 RPS14 NEDD1 TMOD3 WNK2 KIF5B ZNF622 THRAP3 ALDH3A2 SRP54 TCERG1 SLC25A1 DST HEATR1 KIAA1671 HSP90AB1 TOP2A PSMD4 GTPBP4 GNL2 VAMP7 LUC7L3 SNRPE PPIL1 LBR APRT DHX15 DDHD1 POLD1 ERO1A REEP5 LRRC40 VAPB CTNNA1 SYNCRIP RAC1 TTLL12 RAD50 ACTN4 ACACA HNRNPF PRPF19 NDUFS7 SLK COX4I1 PC DNASE2B CLINT1 PHB2 JUP GNAI3 ADAR PFKL RBBP4 PREB ISYNA1 RPL7L1 ELAVL1 TMPO YWHAE SUB1 TNXB URB2 RPS23 FANCI TKT PKM LONP1 DSG1 COPS3 PALLD SMC4 RPL15 ZNF638 TALDO1 SCAF4 ECH1 DARS1 BAZ1B RCC1 NSF DNTTIP2 SNAP23 ALDH18A1 RBSN EPS15 NVL NAP1L1 AGK ZMYM4 TECR PNP ZZZ3 AMBP PHF2 PSMC5 ZC3H11A NUP93 PRMT5 OCRL SUPT16H G6PD SFXN1 HSPG2 RCL1 XPNPEP1 SLC1A5 COPB2 RHEB ZNF512 FLOT2 OBI1 ORC2 CCT8 NDUFS3 HNRNPA0 PRPF8 KLC1 ALMS1 API5 CNOT3 ACSL3 HNRNPAB PPP5C HBB FXR2 HAT1 NKRF GPATCH1 SMARCA5 CTR9 MAP1B LAS1L GNA13 USP47 PITPNB THOC2 PLEC MGA UQCRC2 PFKP PAK1IP1 RTN4 ALDH5A1 MCM2 TOP1 VARS1 L3MBTL3 LMAN1 PPFIA1 B2M POLD3 CKAP5 SNX2 SRRM1 RPL4 PGAM1 CPNE3 ZGRF1 RPL18 PFAS ELP1 GAPDH KPNA2 PSMD8 VCL ATP5F1B RPL29 EMC1 TXNRD1 RPL8 HSPH1 SF3B3 GLUD1 CCDC22 PYGL AHNAK IMMT OSBPL11 BCLAF1 ITIH4 HPRT1 RBM12 PTPN11 RAB5A SRPRB LIG3 CBR1 SMCHD1 ECHDC1 OSBPL2 NNT PSMD12 TUBB CKAP2 RPL7 RPL10A BTF3L4 RANGAP1 RAB18 CISD2 DEK SCAMP1 DAD1 SCAF1 TRIM28 RBM6 STRBP PWP2 TRIP11 ARFGAP2 PPP1CA RAP1B PYGB ADSS2 MYH9 ORC3 PA2G4 SERPINH1 PTGDS PSME3 ETF1 ATP5PO GNL3 BICD2 PREX1 ATP1A1 PTBP2 STAT1 RRM2 HNRNPA1 ANKHD1 RIF1 IQGAP1 YWHAQ FARSB EFTUD2 ZNF384 SAMM50 PLD3 XRN2 COX6C CHAF1A TMED10 VCPIP1 ASNS VDAC3 DSG2 YEATS2 APOO DDX20 HMGB1 FDPS XPO5 PPP1CC COPG2 STAU1 TOX4 PCMT1 VWA5A VAPA GTF2F1 MKI67 GCN1 HNRNPA2B1 TTN ABI3BP PGRMC2 ZNF335 HNRNPU NDUFA6 RPSA MAD2L1 RPS26 PRDX6 EMC3 RPS3 CDC73 EIF4A2 RAB35 RPN1 PSMB5 SACM1L EDC4 PGAM5 YWHAZ GTF2A1 SMARCD2 GEMIN5 ABCE1 SAE1 H1-2 SF3B2 MAGED2 NIFK ERCC5 AP3S1 AKR1B1 RPS19 HNRNPUL1 VAT1 MYH10 FMR1 CDIPT H2AZ2 RPL27 AGTPBP1 GFPT1 ADSL SLC25A3 SEH1L FAM162A RDH11 RPS24 DDX10 RAB14 FASN HDAC1 NUP50 RPL37A AIFM1 PSMD3 SLC2A1 ZNF536 SF3A1 NAMPT PCCA FEN1 BCR PPM1G CKMT1A AAAS SUMO1 EYA4 ANXA5 PPIB HSPD1 EEF1A2 PCF11 RPL34 DDB1 SLC25A5 CARM1 CHTOP PSMD2 SAFB RAB6A DPYSL5 KATNAL2 IPO7 NDUFA9 MPDU1 ZDBF2 BLMH RBBP6 EMC7 CARS1 GLS DHX9 GART RPS18 LARS1 HJURP ATP6V0D1 PEBP1 NUDC TAF6 COPA CSDE1 TRMT10C NOP2 ATP5F1A SUPV3L1 RPA1 EPHX1 PSPC1 KIF23 RPL13 SHMT2 IGF2BP1 DDX51 RBM10 RDX DNM2 CCNT1 STAU2 SRPRA SSRP1 RACK1 ANXA2 BBX CDK1 GSTO1 SYNE2 SAFB2 PSMD11 RPL22 PSMA3 STMN1 ADD1 RBBP7 TEX10 SRP14 PCNP DDOST NASP CLUH HSPA9 COPB1 NUCLEOLIN CNDP2 SERPINA3 RPS15A DPP3 ATAD3A DIS3 GDI2 FAM3C TBL3 HK1 PCBP1 ATP5MF TLN1 PDIA4 SNRPD3 PPP2R1A RPL14 PARP1 LDHB AARS1 DDX54 TCOF1 HDAC2 FOCAD PARVA U2AF2 DDX18 HSPA8 PRPF6 TAF9 ACLY ALYREF CTTN PUS1 SCO1 CACYBP LCP1 CAPN2 NIPSNAP1 TP53BP2 DHCR24 TP53 ALDOA RAB13 ARF3 GK GPI ERCC6L SF3B1 MAPRE1 KNOP1 PSMD6 DNAH2 YTHDF2 TMEM43 SQSTM1 PDCD6 AP3B1 ISOC1 CHMP4B RPL17 VIRMA AIMP2 YBX1 VPS26A MACF1 CYC1 DDX52 NPM1 EEF2 EIF5B CSNK2A1 NIPSNAP2 RAB10 ATXN2L AGT ERMP1 VPS13D SEC22B ABCF1 RPL27A DCUN1D5 MCM4 NACA PSME3IP1 CAND1 HUWE1 ENO1 LRIF1 IFT46 RPS27 MLEC GNPDA1 THEM6 ATP1B1 XRN1 WAPL IK MRTO4 RBP4 NAE1 APEX1 CSNK2A2 MCCC1 POLA1 PRPS1 PRDX4 IRS4 YTHDC2 XPO1 CFAP20 RAB11B EBP SMC3 U2SURP GLO1 HLA-A PSMD7 IPO5 KHDRBS1 RPS2 NOP58 SNX1 ETFB SPTBN1 ATP6V1C1 CISD1 ATAD1 RPL38 DDX39A AQR WDR75 TCP1 DKC1 NCSTN SLU7 MDH2 PHGDH KPLCE ARPC3 MDH1 MAP7D3 NOL6 SNRPD1 DDX5 PDCD5 CC2D1A SKA3 NELFA RALA LIN54 DNAJC11 ZC3H18 RPL7A MARK2 TXNL1 DYNC1H1 RPP40 RPL13A SCFD1 SNRNP200 TIMM23 NCBP1 FARSA RPS9 DCP1A HNRNPL EIF4G2 FKBP3 ATP5MK EIF3F NCKAP1 IDH1 SNRPD2 RANBP1 SUGP2 MAPK1 KIF11 SHROOM3 GOT2 ATP5PB ARPC4 ATP2A2 MMGT1 BCAS3 FHL1 RPL23A VAMP3 SRCAP CAD DRG2 KHSRP WDR36 CCT5 MTA1 MTCH2 LARP1 TIMM50 HIGD1A AP1M1 ZMPSTE24 EBNA1BP2 KIFBP EDC3 STRN ACO2 RPL35 HAUS6 TAGLN2 RCC2 APBB1 TFRC CBX1 SNRPA1 BIRC6 ZNF250 GIT1 RPL28 GTF3C1 CD2BP2 ALDH2 CLTC AP1G1 PPP2CA ABTB2 BSG RPL24 HNRNPM PRCC RAB2A GSR RPL26 CCP110 PGM3 PRPSAP2 BTF3 RBM39 MAP7D2 ATIC MDC1 PKN3 CCT2 SERBP1 IRF2BP2 FXR1 NOL9 DNMT1 RAN TUBGCP3 RER1 ZFR CRACD EIF4A3 CYFIP1 TASOR IFT74 TNIK KARS1 UBA2 SEC61A1 TIMM44 CKB DDX39B PSMA4 AHCTF1 KRI1 H1-10 STAG2 ALDH7A1 TMEM33 ELP3 PPP2R5D UTP4 MPG PLOD2 RPLP0 NUP98 CEBPZ SERPINA1 PPIA PTBP1 GOT1 LRRC59 NAA15 FKBP4 HARS1 ZFP82 SEC24C ATP1B3 SMAP1 NOP14 GPN1 MAGOHB CCDC88A CSTF2T RPS5 MYBBP1A VPS35 LRG1 VIM DYNLL1 POLR2B RPS6 ADD3 TFAM AHNAK2 WDHD1 PAFAH1B3 SPECC1 RPL18A TSFM SLC25A10 DSP HSD17B12 TMEM97 NOL10 CFDP1 SSB CORO1C RBM25 TBCB GDI1 CCT7 MACROH2A1 ECPAS TRIP12 ATP6V0A1 FTSJ3 PSMB2 KMT2A FAF2 HSP90B1 PSMD1 BCCIP PDLIM1 PTPA SLC25A6 WASHC5 VCP GNPAT NOC2L ZZEF1 KNL1 BCAP31 EXOSC10 G3BP1 TES CHORDC1 PAFAH1B1 TMEM205 MTREX DVL2 CNOT1 NONO CYB5R3 SRP68 CAP1 ELOA IPO8 CAMK2D NUDT21 RRP1 ERLIN1 PDIA6 VPS51 DDX24 ST13 SEC23A RBM27 PSMC2 RBMX HCFC1 PFKM ATP6V1A PRPF31 SNRPA CROCC ARF4 MT-CO2 MTHFD1 COIL DPM1 PRKAG1 STIP1 EEF1G RPL21 ZNF280C POLE CDK2 PIGR CGN EIF2B1 MGMT HM13 CCAR2 RPL23 CALM3 PTP4A1 EIF3C CHD4 HNRNPR SDHB H2BC9 SNW1 ATP2B1 LARP7 CD2AP CHD8 WARS1 POLE4 RPS8 RPS29 EPRS1 DDX42 PHB1 RPS13 GSPT1 MAP2K2 MAVS PRKAR2A ACTR2 FIGNL1 BOD1L1 LTA4H PRP4K CLPTM1L PRDX1 MACROH2A2 RPL31 HNRNPA3 MAPK3 NOL11 ACOT7 RAB7A TSN RB1 NSFL1C GNAS EIF2S1 PGM1 SPCS2 PSMA7 DHX29 SPART PRPF4 LMAN2 NUP210 H1-4 RPS11 HSPA1A BPTF PRKDC HSPA4 SRSF3 EEF1E1 SNCB PSMA1 PRDX2 YWHAH FLNA PRKAA1 INTS1 RALY CSK EIF2S2 RNF213 PKP1 PSAT1 RPL9 CNOT12 ADNP KAT6A RPAP3 HSP90AA1 SLC25A13 NPEPPS EZR EIF3K MSH6 PRDX3 HELLS DDX56 TRIP13 XRCC6 CHAMP1 ARHGDIA PIAS2 NAA25 KYAT3 XIRP2 UBFD1 DNAJB1 NEK1 INTS12 RPL3 ATP5F1C H4C1 ME2 MCM3 AP3D1 EIF5A TPD52L2 MAT2A SDHA ILKAP PTCD3 FUS ZNF207 STRN4 CCT3 TASOR2 LDHA CAT ITPR3 PFN1 DYNC2H1 MGST3 CNN3 STT3A VRK1 LRPPRC PRAF2 VDAC1 BYSL RAB8A CARS2 RPL30 RECQL DDX21 PPP1R12A RAF1 CYCS DRG1 RAB9A SLC16A1 CSTF3 RSL1D1 TOP2B OAT RFC4 GTF2I GTF3C5 RUVBL1 SART3 TTC1 RRP12 SRSF11 GOLPH3 WDR6 YARS2 CSE1L HDLBP RAB5C FLOT1 NSDHL AKAP1 SF3A3 WARS2 BLVRA MCM5 PGK1 ILF2 RANBP2 WDR43 NAT10 EEF1B2 EEF1A1 RBM4 ESYT1 GPKOW TPX2 MATR3 EMG1 RPF2 GPRIN1 STK26 RPS20 TPI1 SUGT1 MRE11 KPNB1 UBAP2 STUB1 EIF2S3 DDX47 AZGP1 NUP153 RPL36 DHX30 PDS5A FBL PHF3 WDR3 RPL12 ZFP1 PSMC1 NUP155 PSMB1 KPRP CD63 DVL1 RPL35A DDX27 CRKL SEC61B ZNF518A SNRPB TAF9B CDC27 CCDC124 RPL11 LETM1 CAPZA2 UROD ATG2B EIF3E PES1 GET4 SCAMP3 PRKCA TARS1 STX7 USP11 RPL5 FUBP3 CTPS1 DBNL BRIX1 CANX TUFM CDR2 MSN SIGLEC5 VDAC2 PGD RTN3 UBTF AHCY PAICS TWF2 MCM7 EXOC4 HNRNPK ANO5 WDR18 JUN ARPC2 SLC3A2 HNRNPC AFG3L2 LRBA CCT6A MYH14 SART1 RRP1B EIF3B CUL4B TARDBP GATAD2B SND1 PRMT7 NCAPH BLTP3A PPP2R2A CADPS2 NSUN4 AP3M1 PCBP2 SMU1 SULT1A1 DCUN1D4 WDR70 NR3C1 UBA1 PDCD10 EIF3A YTHDF3 ACTR1A YARS1 NOC3L ACTR3 SUMO2 PLS3 SNX9 BMS1 RAB3GAP2 USP14 CLIC1 ARCN1 CSTF2 PDE12 ANAPC5 EMD NUDT19 PREP TWF1 TBC1D15 PTPN1 ADH5 H1-3 UBE2M NUP107 PSMG1 HLCS CDK4 ECI1 COG2 NBN RTCB AHSA1 AFG2A ILF3 HADHA ARF5 EIF3G GPATCH4 SUPT5H RPN2 PRMT1 RPS17 SALL2 FKBP8 SEC63 ANP32B EIF3M CETN2 DHX16 NMT1 TMX1 HNRNPH1 CCT4 DDX17 OLA1 DSC1 SNRPB2 HTATSF1 FLNB RPL6 RPS16 COPS7A CKAP4 ELOB MTR RPS25 BZW1 UTP18 PUS7 TOMM40 TTF2 JAGN1 RPL19 IARS1 DVL3 MMS19 CDC37 NCLN UTP14A DDX6 EXOSC3 CUL2 SAR1A

Column: mmc8.xlsx-SAINT_NT_Analysis_POLE4_vs_GFP-PreyGene
Genes (1227): ADSS2 EIF3C PRPF19 TCP1 DEK MACROH2A2 PA2G4 RTN3 PALLD ZNF536 DDX20 NCAPH H2AZ2 ME2 RPS19 PGK1 ALDH5A1 CHD4 ECPAS RNF213 SAR1A MAGED2 TMX1 ARF4 TP53 DDX6 XRN1 ATP5MK ELP1 PPP2CA AP1G1 PRPF40A CYFIP1 ALDH2 SAFB2 DKC1 LMAN2 API5 KARS1 TUFM EPB41L3 MGST3 PWP2 ECI1 RCC1 VAT1 ADD3 FTSJ3 IPO7 KPNB1 HSDL2 PCBP2 PLEC RPS11 GPN1 TUBB SSR4 GTF2A1 RPF2 RANBP2 RRP12 PRDX2 CROCC HSPG2 PDCD10 DHX16 RPN1 HNRNPK UTP4 PPFIA1 PPP2R1A YBX1 HNRNPR LDHA POLDIP3 PKP1 CDIPT RSL1D1 PDIA4 HPRT1 CDK4 CISD2 CFDP1 RPL7 GOT2 PKN3 HNRNPA1 CACYBP YWHAZ EEF1B2 CKAP5 PDCD5 DHX30 TEX10 AGT ST13 CRKL PCNP NSDHL AFG2A NDUFS3 FUBP3 MAPK3 CCDC22 SEC23A SRP54 CSK CISD1 VDAC2 SMARCD2 SPECC1 RBMX CCDC124 PDE12 STRN RPL5 ZDBF2 TASOR2 RPL23 MCM5 SNX1 TALDO1 IMMT RBBP6 LTA4H SET H2BC9 SNCB PUS1 GLUD1 UROD CNDP2 MAVS LUC7L3 AZGP1 NOP14 VDAC3 PSMD6 PGAM1 DDX42 ACACA LMAN1 CNOT12 NAMPT HLA-A SUGT1 CDC37 NNT ACTN4 GSTK1 TAF6 PSPC1 RBM10 PRCC TMPO CKB DSP SRRM1 ATP2A2 NSF PPIA ANXA5 ZNF518A WDR6 SEC61B PSMB2 RPL4 CKMT1A SMU1 DNTTIP2 RPS29 EIF2S1 PSMA3 RPL34 EFTUD2 TIMM44 HJURP TOP2A RPL30 NUP153 CD2BP2 WDR18 TCOF1 AQR SNRPD1 PRDX3 SUPT16H RPL35 AP1M1 ERCC6L ALDH3A2 CNOT3 SMAP1 NOL11 RAB5A SLC16A1 USP14 CTNNA1 PLS3 ANAPC5 HAT1 NOL6 AHNAK2 MACROH2A1 HNRNPM RPL12 ACOT7 ATP6V1A NOL9 NVL FKBP4 LARP1 PES1 ITPR3 ADSL B2M TES LETM1 RPL24 COIL TPP2 LRG1 SRCAP NUP205 MSN ATP1B1 CALM3 PPP5C VAMP7 HBB NCLN CBR1 GNAS YTHDF2 NOC3L CNN3 DDX18 PSMA4 PRPF8 DNASE2B PRMT7 EIF4A1 YWHAH ANP32B UTP14A ACTR1A KIF23 MAP4 TMEM33 FLOT1 HNRNPUL1 DYNC2H1 WARS1 HM13 ANXA2 DHX9 RAP1B CSTF2T RCL1 SALL2 KRI1 GDI1 WDR43 DRG1 PPP2R5D MGA RPL14 YARS1 PHB1 FHL1 RPS17 ZNF250 TECR TIMM23 ZGRF1 ARPC3 SLC25A10 RPL19 FANCI ZMPSTE24 CYCS GTF3C5 STX7 CLUH CDK2 KIAA1671 NAA25 UQCRC2 APEX1 CCAR2 PDS5A RAF1 MAT2A CAD VPS51 RHEB NCSTN TOP1 SNW1 RPL8 NIPSNAP1 USP47 RUVBL1 CAMK2D TOP2B SUB1 MLEC LIG3 GTF3C1 PRKAR2A AP3D1 STRN4 CUL4B AAAS PHGDH NUCLEOLIN GTF2F1 AIFM1 UBA1 STAU1 MAP2K2 SNX2 RPS8 FAM3C EEF2 CDR2 SLC25A13 SART1 SKA3 CCDC88A SSB ZNF335 BRIX1 XRCC5 ALDH18A1 CNOT1 RBBP7 FAF2 RPS14 GPRIN1 LRIF1 NEDD1 PRKDC PTGDS SIGLEC5 SCO1 DVL1 RBP4 ALYREF VAMP3 RDH11 YARS2 ACLY SPART STK26 BICD2 PFKP NUDC NAP1L1 RPL35A PTBP2 CD63 DARS2 CAT SEH1L PSMD1 PRKCA IRS4 EMSY ATP5F1A COX6C HNRNPA3 BCR MTREX ZFP1 RAN PCMT1 ACTR2 SRSF11 DDX21 RBSN SCAF1 GNA13 MATR3 DNMT1 HLCS RIF1 ISYNA1 ELOA DPM1 RPL7L1 SAMM50 EIF3D NBN ATP6V1C1 NUDT19 RAC1 RPL36 SLU7 GPATCH4 CARM1 OCRL PSME3 RPS4X EXOSC3 RPL21 SNRPA1 TAGLN2 SAE1 STT3A ELP3 LRRC59 EYA4 PSME3IP1 PYGB PKM CSDE1 CPNE3 JUP PDCD6 ELOB MDH1 CTR9 BLTP3A SCAMP3 CLINT1 LONP1 PRP4K SEC24C HSP90AB1 RANBP1 FAM162A NUP93 XRN2 TPX2 ECH1 EEF1A2 ABTB2 MAP1B TSN DDX27 SLC25A3 GSPT1 NDUFA9 MACF1 ATP6V0D1 NIFK MRE11 COPB2 WDHD1 WNK2 DDX52 RUVBL2 DYNC1H1 ZFP82 EIF4G3 POLA1 LRPPRC DVL3 ATXN2L LBR H1-10 CTPS1 DDOST RPL28 CRACD PRKAA1 HSP90AA1 NASP PCBP1 NEK1 URB2 LCP1 EPHX1 TNXB AP3S1 ENO1 CCT3 STIP1 RPL38 PRPF4 ARF3 EBNA1BP2 MSH6 SERBP1 DDB1 SNRPD3 UBA2 ILF2 SAFB IGF2BP1 RPL27 EPS15 ATP1A1 CLPTM1L WAPL RCC2 DPP3 BBX EEF1G HNRNPU KMT2A PGAM5 ATP5F1C POLD3 CC2D1A EXOSC9 RPL27A RTN4 MYBBP1A HTATSF1 SLC1A5 HSPD1 KHSRP TKT NCBP1 CHORDC1 SCFD1 IK ZNF280C RPL7A ZNF384 HK1 COPS3 IPO5 CLIC1 EIF3K AKAP1 KPRP FXR2 TTLL12 SCAF4 NACA TCERG1 STRBP SRP68 ALMS1 PSMA7 ZNF638 EBP ILF3 TIPRL SLC3A2 MCM7 ARF5 THEM6 SHMT2 COG2 BCAS3 PRKAG1 AFG3L2 POLE TIMM50 RPL23A OBI1 PAK1IP1 RAB18 TBCB GEMIN5 TTC1 XPNPEP1 POLD1 HMGB1 GPATCH1 EIF2B1 RAB6A INTS1 SULT1A1 ETFB JUN NELFA ADAR FKBP3 CCT6A DSG2 WDR3 RAB5C SURF4 RPS13 PFAS MPG GAPDH BTF3L4 BMS1 NARS1 RDX GLO1 BAZ1B ADD1 PYGL VIRMA PSMD3 TPI1 RECQL TFRC FUS SFPQ DIS3 TFAM RALY KIFBP LRBA CCNT1 PGRMC2 SUPV3L1 EMC7 G6PD GET4 SNAP23 RBM6 EIF3G COPA CAND1 CD2AP PEBP1 PAFAH1B3 FASN KIF11 CBX1 IFT74 VIM WARS2 AGTPBP1 DHX29 HNRNPC NUP98 PRPS1 PRMT5 EIF4G2 SMARCA5 DDX51 PRDX1 ANKHD1 PSAT1 OLA1 SDHA PAFAH1B1 RAB8A CCT4 RRM2 NAE1 ATP6V0A1 CSTF2 PSMB1 CARS1 ARPC2 ACSL3 PGM1 FARSA CCT8 AP3M1 RPL13A CFAP20 FLNA GATAD2B SYNCRIP GANAB PSMD7 CAPZA2 EIF3B DYNLL1 DRG2 TRIM28 DCUN1D4 TAF9 RPS6 THRAP3 CDC73 ORC2 MYH14 SF3B2 RBM39 NUDT21 PRAF2 SGPL1 PFKM COLGALT1 SUMO1 HSPA9 FMR1 REEP5 ATG2B PSMD11 CARS2 SLC2A1 RAB13 ATAD1 PREP RPN2 EIF3L EIF2S3 KLC1 SDHB RPL29 PRDX4 HEATR1 NUP107 MKI67 GPI VPS13D MAD2L1 PUS7 RBM25 RPL18 ATP1B3 APRT RBBP4 HNRNPH1 EXOC4 RPL6 FLNB ERLIN1 MPDU1 PPP2R2A RPS3 TMED10 TMEM97 CLTC SF3B3 BIRC6 VDAC1 CYB5R3 SERPINA1 DNM2 PSMB5 PPIL1 RAB9A ADH5 G3BP1 PHB2 SND1 EDC3 TP53BP2 YKT6 RPL11 SEC63 NPM1 TLN1 BPTF PSMD8 AMBP XRCC6 POLE4 POLR2B FXR1 CHMP4B KNOP1 SMC4 EIF5A CRNKL1 HSPA8 NUP155 KHDRBS1 USP11 GFPT1 TNIK PDIA6 SUPT5H FDPS HELLS WDR36 EIF4A3 YTHDC2 RTCB RAB11B RPL17 TRIP11 ATP5PO SNRPB TMEM43 PARVA RAD50 ILKAP RPP40 SNX9 NUP214 PRDX6 VAPA SNRPD2 BCLAF1 COPS7A GNL2 MAPK1 MCM4 PIGR ZFR STMN1 RPAP3 CDC27 KAT6A WDR70 ECHDC1 SEC22B WDR75 HDLBP YTHDF3 PLD3 GSR MAGOHB NOP2 NDUFA6 H1-4 EMG1 PRPF31 MGAM2 ABCF1 SUMO2 RBM17 STAG2 VRK1 PTPN1 STAU2 PSMG1 PIAS2 STRN3 AGK SERPINA3 ABCE1 GNA11 VCP LARS1 EMD MTR SF3A3 EIF4A2 HUWE1 MDH2 LRRC40 AP3B1 NOP58 RAB14 UTP18 TPD52L2 ZC3H11A SRPRB H1-3 MGMT SF3A1 CAPN2 OAT ETF1 MTCH2 PPP1R12A MTHFD1 VCL PPIB NUP50 DVL2 BCAP31 FLOT2 RPS15A EMC3 ISOC1 L3MBTL3 AIMP2 ACTR3 EIF3E XIRP2 AHNAK MT-CO2 PPP1R9A PTCD3 OSBPL2 RPS27 NCKAP1 STUB1 PGD NOL10 NKRF ZZEF1 RPL15 ATP5F1B ITIH4 ADNP SPTBN1 MARK2 GNPDA1 CAP1 RPS24 KYAT3 CDK1 PRPSAP2 RPS16 RFC4 HADHA GTF2I VPS35 TWF2 NAT10 EIF5B NUP58 CETN2 VAPB RPS5 RACK1 SART3 U2AF2 RBM4 FKBP8 HSPH1 H1-2 MAP7D2 DNAJB1 PTPA NIPSNAP2 TARS1 TASOR ATAD3A SF3B1 PARP1 DDX47 RRP1B SLK SON EIF3F EEF1A1 CADPS2 RPA1 TRIP13 LAS1L MAPRE1 ZNF512 FIGNL1 PNP CKAP4 SRSF3 DBNL CSNK2A2 XPO1 RPS25 MCM3 SORD AKR1B1 OSBPL11 ABI3BP EIF3A GNPAT NAA15 PC PFN1 ARHGDIA SMCHD1 PDLIM1 SYNE2 RPL9 H4C1 CAMSAP1 TARDBP BLVRA PSMD4 TXNRD1 FEN1 PRPF6 NSUN4 CGN PFKL COPB1 GPKOW TWF1 NUFIP2 YEATS2 IPO8 GTPBP4 RAB35 RPS26 MTA1 PPM1G TRMT10C KPLCE EXOSC10 ZC3H18 ALDH7A1 SNRPB2 CKAP2 MAP7D3 ESYT1 NSFL1C RARS1 AHCY DDHD1 DSG1 MDC1 SLC25A11 HNRNPL PLOD2 FARSB SLC25A6 KNL1 VPS26A HSP90B1 RPL37A PAICS EEF1E1 ERCC5 RBM27 LARP7 UBAP2 DDX54 DDX39B ZNF207 MYH9 IQGAP1 APOO GIT1 SLC25A1 HDAC2 BTF3 VCPIP1 TMOD3 SSRP1 HARS1 CORO1C PREX1 MRTO4 AGPS PSMD12 CCP110 HNRNPA2B1 PPP1CA RPS2 MCM2 RPS20 AHSA1 NSUN2 TRAP1 UBE2M GSTO1 DDX24 LIN54 RPL10A BLMH RPS18 EIF2S2 UBFD1 RPS23 TAF9B YWHAQ SPCS2 NUP210 DAD1 EZR LIMA1 RAB7A HNRNPA0 DNAJC11 SNRNP200 RPL22 NPEPPS PGM3 GOT1 YWHAE DSC1 PPP1CC CYC1 PTP4A1 DDX39A NELFB ATP5MF GDI2 HIGD1A DNAH2 IFT46 SRPRA RER1 HNRNPAB LDHB TBC1D15 NR3C1 EML4 DCUN1D5 SLC25A4 GLS DCP1A IRF2BP2 RAB10 ELAVL1 DHX15 EDC4 TUBGCP3 VARS1 BSG XPO5 RB1 APBB1 RRP1 SHROOM3 GNL3 PHF3 SNRPA GNAI3 RBM12 RPL18A DDX56 CSTF3 HDAC1 ZMYM4 BCCIP SERPINH1 MCCC1 IDH1 MMS19 VWA5A SQSTM1 KIF5B GOLPH3 HCFC1 CEBPZ CSE1L ARCN1 AARS1 CCT5 BOD1L1 TTF2 SRP14 ATP5PB GART CHTOP USP39 ORC3 TM9SF3 TBL3 ERMP1 TMEM205 PSMD2 HACD3 PDCD11 PSMC1 THOC2 TSFM CHD8 COX4I1 CCT7 RPS9 CCT2 HAUS6 KPNA2 WASHC5 ANO5 PSMC2 ARFGAP2 BZW1 RANGAP1 DHCR24 PITPNB STAT1 SEC61A1 NOC2L CHAF1A PCCA UBTF SLC25A5 PHF2 SFXN1 U2SURP DARS1 PRMT1 KATNAL2 PIH1D1 SCAMP1 AHCTF1 ATIC EMC1 ASNS RPL31 GK DDX10 COPG2 HSD17B12 CANX PTBP1 ZNF622 TOMM40 NONO TOX4 ACO2 ERO1A GCN1 SMC3 PSMA1 CSNK2A1 NMT1 SACM1L MYH10 BYSL RAB3GAP2 IARS1 SUGP2 CHAMP1 DDX17 RALA TRIP12 RPLP0 MMGT1 JAGN1 CTTN RPSA PREB NOP56 RAB2A TTN DPYSL5 EPRS1 HNRNPF ARPC4 ZZZ3 RPL26 PTPN11 FOCAD TXNL1 FBL DDX5 RPL13 CUL2 HSPA4 EIF3M SNRPE CYB5B PCF11 RPL3 DST ATP5MG PSMC5 INTS12 ALDOA NDUFS7 HSPA1A ATP2B1

Column: mmc8.xlsx-SAINT_NT_Analysis_POLE4_vs_GFP-HEK293FT_Control_selection; mmc8.xlsx-SAINT_NT_Analysis_POLE4_vs_NLS-HEK293FT_Control_selection
Genes (59): B2M PALLD VIM TXNL1 DVL1 YEATS2 RBM27 NSFL1C TP53 AHNAK GTF2I OBI1 HCFC1 TCOF1 APBB1 RPL17 POLE4 KPRP TPD52L2 AKAP1 MKI67 RANBP2 RIF1 AGTPBP1 NASP POLE MAP4 PSPC1 PRKAR2A EIF4G3 MRE11 CGN MDC1 BCLAF1 RBSN WDHD1 VPS51 CD2BP2 HDLBP PSMC1 AHCTF1 UBAP2L NACA DVL2 AMBP NAT10 DVL3 SMCHD1 PCNP CTTN MAP1B STMN1 WASHC5 TAF9 TJP1 HBB SERPINA3 EDC4 NUCLEOLIN

Column: mmc8.xlsx-PROSTAR_POLE4_HU_filter_Log2FC-Protein_Name
Genes (1469): FAU GOT2 RPS3 H1-4 WARS2 NCLN KARS1 HLA-A BICD2 CISD1 LAMP1 ZNF536 ETFB PRKAG1 LIG3 TMPO RPS19 PGK1 PNP CARM1 SORD KCTD12 HDGFL2 XPO6 ACTN4 PLD3 ILF2 HACD3 PRDX3 HSPA1A NXF1 FBLL1 BORCS7 STUB1 RO60 PRDX1 DHX29 DCUN1D4 TOMM40 NONO TP53BP1 BCLAF1 SDAD1 HAT1 PDLIM1 FLNA POLA1 GET4 SART3 RPL23 GSTM3 INTS1 GSTO1 BBX PHB1 AP1G1 AQR POM121C PCCA TRMT10C CYFIP1 TTC1 RPS16 GOT1 EMC4 RPL18A RPL7 EEF1E1 MAGT1 PLIN3 PIAS2 RPL7L1 STAU1 VPS51 VPS26A DCTN1 SSR1 TRRAP CTPS1 KRT18 DKC1 OLA1 PPP1CA PPP2R3A FAF2 HK1 ATP6V1C1 SMU1 SLU7 ATP6V1A PAFAH1B3 TBC1D15 SDHB LARS1 GSR PIP GPI GTF2I CUL1 RARS1 ARF4 RAC1 INTS12 FASTKD4 RAB13 WDR3 BRIX1 APEX1 RPS7 TOMM22 TAF4 DHX9 NOC2L RPL38 FXR1 PKN3 AK2 NUP210 PKP1 ATP6V0A1 PSMD2 ORC3 PLS3 MASTL ZNF516 SLTM HSP90B1 MAPRE1 VDAC1 SAP30BP COPZ1 PFKM MTCH1 FANCI AP2M1 HLCS DNM2 BRI3BP ZZZ3 PAK1IP1 PRPF8 ATAD2 TAF9B DDOST PRKDC AAAS PIGR CDK5RAP1 SCFD1 PSMC2 DDX54 PFAS LMAN1 EBNA1BP2 ARPC3 TBCB COPB1 TPD52L2 SALL2 MAP1B RECQL POLD1 ISOC1 ATP5MK IGF2BP3 GPATCH4 CDC73 DCP1A CA2 YTHDF3 CHUK FUBP3 RPL10A PDE12 CFAP91 PHGDH RTN3 PPP1CC PRDX2 WDHD1 SUPV3L1 SCAF4 JUN NOP2 EIF3E ATP5MG WDCP DNMT1 BCAS3 THRAP3 RAB14 NSFL1C ZFP82 CKAP4 CBX3 IPO4 PRPF19 PHF8 ERMP1 KATNAL2 VCL PPP4R3A MACROH2A2 ERI1 NCBP3 ARAF ECPAS RNASEH2B FKBP8 CISD2 SNRPD2 ARHGDIA RFC3 PSMA6 RPS8 SAFB XPO7 RBM12 SART1 TKT FUS APBB1 RAF1 HNRNPA1 DDX17 PDIA6 THUMPD1 EDC4 NPEPPS RFC1 PSMD8 NARS1 PRPF38B ST13 TMEM63A TFIP11 TIPRL IGF2BP1 RPL6 PHIP UBA1 NAA40 SLC16A1 CKB RPS15A RPL26 SPTBN1 IMMT NSUN4 MIF RPS15 PSMD13 CKAP5 MCM2 PRKAA1 RBM17 PSMD7 TOP2A DDX50 ZFP1 ABCF1 STAG2 GSTK1 ISYNA1 ATG2B RPS10 RAN RRM2 CBX1 HAUS6 COX4I1 MAP7D3 TARS1 CCT5 ASCC3 HNRNPU SSRP1 EPB41L3 PRPF3 RPS13 RCC2 LRIF1 SRPRA EIF3C HDLBP GAPDH RTCB TMEM33 RAB2A GNPDA1 CDC37 AGTPBP1 NUP153 TBL2 IPO5 BZW1 GDI2 KIF2C AKR1A1 PRRC2B RAB9A RAB6A PSMG1 CHTF18 HNRNPA2B1 SMAP1 ERLIN2 HUWE1 SNRPD3 CARS2 EIF3A MAT2A LMAN2 EXOSC9 ETFA TCP1 EXOSC3 AIMP2 WRNIP1 HDAC1 GPRIN1 RPL19 RPS17 MYO6 EML4 ELAVL1 RAB3GAP2 SF3A1 ATP5F1C UTP14A DEK CIAPIN1 EEF1A1 HNRNPA3 COXFA4 CAPZA2 GTF2F1 DDX20 PELP1 TMEM214 MGST3 TJP1 DDX21 GSK3A SMC2 PUS1 SLC25A6 SRP54 PSMD1 PEBP1 EIF3K TALDO1 FAM50A MTREX LYZ ZMYM2 EIF4A2 RPL18 SF1 ANP32B NCAPD2 TMX2 MDC1 ALDH3A2 IST1 CUL2 AP3S1 YWHAZ MAP2K2 PREX1 YTHDF2 TNXB SURF4 MTA1 DIMT1 RPAP3 ERCC5 DVL2 SUB1 HNRNPUL1 VARS1 CNN3 ATP1B3 SEC23B NUP205 NAP1L1 RBBP6 HSPA9 ZNF518A NOL10 EIF2AK2 TMED10 UBE2N EXOSC10 DSP DDX52 COPG1 POLE4 TIMM50 ASNS SNX9 DHX15 CNDP2 GNL3 CTPS2 ADSL TAF9 SRRT WASHC5 PRAF2 CASP8 HNRNPM ARPC2 DLD PPFIA1 TOP3A KIF5B GDI1 ATIC YES1 IQGAP2 NUCLEOLIN GTPBP1 ACACA MTHFD1 RBM20 COPS7A BLM RPL35A NDUFS3 PDCD10 XRN2 PFN1 CROCC RPL5 NAT10 SFXN4 CYB5R3 LRRC59 TIMM44 CDCA2 TMED7 NUDC MLEC NOC3L RPN2 SERBP1 NUP98 RUVBL1 PPP1CB PSMC1 ATP2A2 NAA15 CCT6A CHD4 SRPRB CCDC47 SUMO2 KIF23 DARS1 PGRMC2 SSR4 LCP1 PSMB3 PSMD3 NUP93 SEC61B EIF4A3 PPP6R3 EIF4G3 PPP2R1A RBM10 LRRC40 WDR43 DDX39A LPCAT3 NUP155 DIAPH1 SNRPB DVL3 KHDRBS1 CLIC1 ATP5PB PUM3 SDHA PRDX4 ATP5MF SFPQ VAT1 EIF3D GSPT1 TPX2 CWF19L2 CAP1 CKAP2 CCDC22 GATAD2B RAB1B CDK2 MOGS SUPT16H RESF1 TRAPPC5 PRMT1 BTF3 NOLC1 DNAJC19 RPS14 RBM25 MED1 TRIM25 NKTR CACYBP PTPN1 RPS26 PC NDUFA6 EIF4G1 SERPING1 GAR1 CSTF3 DSG1 KIF11 MDN1 COG2 ATP2B1 UTP6 TUBB CYC1 CORO1C ADISSP ACIN1 TSLIG3A SPTAN1 REEP5 NELFA URB2 CAND1 DDX56 DVL1 IPO8 SMCHD1 COQ8A GFPT1 NUP107 TFRC TASOR2 PYGL FTO ARFGAP2 IFT46 RBP4 SLC1A5 SET ARID1B SNRPA TMEM43 HCFC1 VDAC3 STX12 EMC7 YKT6 NOL9 MAP2K1 YTHDC2 AP3D1 EXOC4 COIL DDX10 COPS3 PSMG2 RPL36 PSMD12 VIM JAGN1 FTSJ3 BCCIP IARS1 ATP5F1A U2AF2 NIPSNAP2 RPS11 CD2BP2 NUFIP2 RBBP4 SLC25A3 TAGLN2 RPS27 TUFM HM13 YBX3 PAPOLA RBM14 SEC23A RAB5A KPNB1 ATAD3A ZNF106 ATP5PO CTBP2 PCNA RFC5 SLC3A2 FABP5 RAB7A PES1 EEF2 SEPTIN7 HARS1 RBM6 SQOR CDC27 PALLD MAP4 LAS1L HSPA4 PRRC2C PTBP2 MYO1D RTRAF HNRNPF GLO1 PARP1 L3MBTL3 YME1L1 EMG1 ARF5 THOC1 TSFM IRS4 VAPA MBD1 BSG PSME3 HADHB BYSL EIF3F HNRNPH1 BTF3L4 EBP RPL17 SNRNP200 GNAS RBMX CNOT1 RPL21 EIF2B1 DRG1 FKBP4 FEN1 RAB18 RBBP7 ORC2 LIN54 IQGAP1 G6PD NOL6 CDK13 PRPS1 RPS28 GLUD1 PGAM1 GNL2 HNRNPL RPL37A PSMA3 MAGED2 GCN1 PRP4K USP14 SMARCAD1 MCM3 SMARCA4 SUGT1 EIF3L LDHB SNRPC NASP HDAC2 TOP1 AP3M1 RPL34 COPB2 STRBP U2SURP CACTIN CDC5L NOP56 IBTK ECI1 CANX DPP3 FASN HSPG2 GART DDX42 RPL31 FAM162A CHAF1A ANAPC5 MYH10 FBL UBA2 LRPPRC LUC7L3 RPL28 FIGNL1 PDCD11 WDR75 NUP58 WDR70 PRMT5 SMC1A ARF3 DHX30 STX7 PGM2 DHCR24 ELOB RRM1 WDR44 G3BP1 ZNF638 PRCC SLC25A15 RPL23A PPP2R5D CD2AP ABCF2 ZMYM4 DDX51 HEATR1 RPF2 ATAD3B MCM5 ACOT1 TMEM14C TP53 MAVS RANGAP1 COX6C NCSTN YWHAH NAMPT XRN1 DHX37 RPN1 RPL32 RPS25 NDUFS2 SKA3 RAB10 TRIR DYNC1H1 HBB CCAR2 RTF1 COLGALT1 RRP1 GANAB U2AF1 PWP2 BOD1L1 AARS1 CHTOP KIFBP STT3A PTCD3 PSMD4 SLC25A4 NME1-NME2 CKMT1A NIPSNAP1 IPO7 AGPAT5 EIF2S1 ANP32A HMGB1 POLDIP3 RPS6 PRPF6 RPL15 VRK1 NUDT19 TMX1 ZDBF2 USP7 SULT1A1 ATAD1 PAK4 EPB41L2 H1-2 MDH2 RCL1 SEC24C HPRT1 POP1 TEX10 CGN ERCC6L POLE CUL5 CC2D1A RPL4 DSC1 CPNE1 PPIL1 RBM4 NOP58 ACLY OXSR1 PDIA4 PUS7 AFDN CRNKL1 NCOA3 YWHAE ABCB7 MARK2 TBL3 SNX27 PCMT1 KIAA1671 NSF UBE2M BCAP31 KNL1 PFKL DDB1 ARCN1 THOC2 ZNF687 CHD8 TECR MSH6 TMEM209 CSNK2A2 TRIM33 EPS15 VPS25 VPS35 DDX39B BPTF PA2G4 GLS ZGRF1 NKRF SCAF1 UQCRC2 BCR RPL12 SMARCB1 ELMOD2 GOLPH3 XAB2 HBS1L B2M PTPA CNOT3 BLVRA RHEB MKI67 TOMM20 PABPC4 RRAGA NDUFS7 CDR2 SHMT2 MTCH2 TLN1 NVL ADH5 COPS5 RFC4 GNAI3 HNRNPC MPDU1 EIF4A1 CTNNA1 SNRPB2 PCBP1 PSMA4 EFTUD2 FKBP3 TFAM NCAPH PSMB1 GBF1 NOL11 SLC25A11 NCBP1 DIDO1 TAOK1 FLNB PDCD6 ACTR3 DDX18 TCOF1 MRTO4 SMC3 LARP1 PSAT1 MAZ AGPS ARL8A FAM3C CRKL RPL8 BTAF1 SF3A3 CHAMP1 ATXN2L PABPC1 OBI1 BMS1 PHB2 ME2 RPS23 UROD NCKAP1 SON LYAR RPL11 POGZ PAICS ATP5F1B RPRD2 RBSN EMC3 SNRPE NBN TARDBP ATP6V0D1 SNAP23 HTATSF1 DNM1L DHRS7B UBTF EIF5A SLC25A5 RALA SYNGAP1 SEC11A HSPD1 RACK1 RPL22 RPL27A ADD1 RPL30 PRIM2 ERO1A POLD3 NR3C1 RPS29 TNPO1 TIMM23 RSF1 IFT74 ECHDC1 CSTF2T CAMK2D PYGB EIF4G2 SF3B2 NUP214 CLUH RPS6KB1 COX15 PRDX6 GNPAT DYNC1LI1 NAXE SSB ALDH9A1 AIFM1 ETF1 SAMM50 KYAT3 PAFAH1B1 RPS2 SNRPA1 HSPA8 SMARCA5 HNRNPA0 VDAC2 TSHZ3 KLC1 CAD AGK ZNF250 TARBP1 ALDOA SNW1 FLOT1 SETX GEMIN5 HADHA SMS HNRNPD PRKCA RPS5 ACADVL EPHX1 KPRP BLMH HJURP AP3B1 SND1 NNT XPNPEP1 AKR1B1 TOP2B ALDH2 DDX24 PRKACA ERH YARS2 CSNK2B IK BAZ1B TRIP12 ILF3 SRP14 PFKP TOX4 HNRNPK S100A9 RPS20 TAF15 TXNL1 MYH14 MCCC1 RPL14 SEC22B SF3B1 AMBP ACTR2 ZC3H14 ZNF280C GHITM ELP3 OAT USP39 GPKOW RPL27 KMT2A RRP1B ANXA5 DNAJC11 NELFB CAPN1 AGAP3 ZC3H18 TUBGCP2 PHF2 ACOT7 RPL3 DDHD1 ADD3 LIMA1 NIFK CAPN2 SACM1L SPART SMC4 FXR2 ESYT1 SEH1L TWF2 TUBB6 LETM1 WDR36 BRD8 TRAPPC3 RCC1 OCIAD1 PPP2CA PSME3IP1 EIF2S3 TMEM205 PSMC5 SUMO1 OCRL PDS5B HSD17B4 MMS19 RSL1D1 DERA SETD1A RDX STIP1 STAU2 YEATS2 RPL35 LTA4H DLAT RPL9 PEF1 UBFD1 BCOR AP1M1 BAZ1A ATP1A1 SLC25A24 ALDH18A1 MSN HSPH1 SNU13 DRG2 TMED9 HNRNPAB RALY RANBP2 ACTR1A SPCS2 USP9X COPA TRIP13 MAPK1 KNOP1 SRCAP AP1B1 PGAM5 XPO5 XPO1 RIF1 THEM6 KLC2 PGM1 PLEKHA6 MACROH2A1 CCAR1 DPM1 HNRNPR ZNF24 CDIPT SFXN1 SUGP2 EZR CHEK2 ITPR3 RPL7A CPNE3 RPS24 PSMD6 PCF11 AHSA1 FHOD3 ARGLU1 MYH9 AKAP1 RPL24 CCNT1 EEF1G CZIB ESD UTP18 RPS4X GNA11 FUBP1 PKM MT-CO2 EIF3M FLOT2 GTPBP4 FARSB VIRMA RPS18 DDX5 ZC3H13 PITPNA SQSTM1 PSME1 PTPN11 RNMT TPP2 PGD CEBPZ FMR1 TSN YBX1 WAPL CRYBG3 ACSL3 DIAPH3 ZMPSTE24 MBOAT7 HMGB3 DCXR APRT ECH1 ZFR CDKN2AIP HDHD5 SCO1 CCT7 UQCC1 RANBP1 PSPC1 DCUN1D5 ZC3H11A SYNCRIP ZNF335 CSDE1 EMSY CAMSAP1 PDS5A CALM2 VCP RAB21 ARL1 CYCS NME3 EIF3B ADAR DCAKD MOV10 POLR2B LCLAT1 RIC8A MTDH NSUN2 DDX55 EMD PPWD1 APMAP GTF3C1 PRPSAP2 CLPB RPA1 LENG8 PREB ZNF384 TM9SF3 HSD17B12 ADSS2 CFAP20 OSBPL11 ILKAP RAD50 ACOT9 SRPK1 TUBGCP3 RPLP0 CCT8 SF3B3 NPM1 GTF3C5 RPS3A ADNP MACF1 SEPTIN9 XRCC6 SLK PRMT7 PSMA7 NUDT21 CSK AHCTF1 CCT4 HSP90AA1 COA3 TUBG1 CHMP4B ANXA2 ZNF622 SPDL1 SGPL1 STRN RDH11 EEF1B2 EIF3H SMARCC2 SNRPD1 PPIB PRPF40A CSE1L RRP12 EIF2S2 TPI1 PAXBP1 ALDH7A1 PTBP1 PSMD11 DNAJB1 CBR1 SCAMP3 RBM39 PPP5C LDHA CFDP1 ZC3HAV1 SIGLEC5 CYB5B DDX6 ZNF512 AP2S1 RPS9 EIF5B EIF3G RER1 SAR1A PITPNB PITRM1 PCNP H2AZ2 ATP5MJ SUPT5H PPIA RBM27 ABCE1 NAA25 PDIA3 SEC63 ZPR1 GTF2A1 DDX27 MTA2 DDRGK1 STAT1 METTL1 GNA13 HIRIP3 KRI1 OSBPL8 RAB5C EPRS1 TASOR XRCC5 ESF1 MOB1B TRIM28 BZW2 FARSA HSPA4L SRP68 DIS3 CHORDC1 RB1 NMT1 SRSF3 LANCL1 RPL13A DARS2 DNTTIP2 VCPIP1 WDR18 RHOA PGM3 PSMA1 UTP4 RAB8A SPCS3 PTRH2 AHCY GMDS FHL1 MYBBP1A SRSF11 DDX47 UBAP2 FDPS ABCD3 SERPINH1 RUVBL2 SAFB2 XIRP2 RPL29 PPAT RFX1 TXNRD1 WIZ WARS1 SNX2 UBAP2L TTF2 ARL6IP5 TWF1 CCT2 JUP NAE1 TMEM97 CLTC ACO2 LBR AHNAK GYS1 MRE11 PDCD5 COPG2 RPSA YWHAQ NUP50 TTLL12 H4C1 MCM7 PPM1G ELP1 NACA NDUFA9 API5 ATP1B1 CDK9 RNF168 GPATCH1 DHX16 SERPINA3 CDK1 KPNA2 SFXN3 PCM1 TCERG1 ENO1 GK POLE3 DYNLL1 CUL3 HELLS VAMP7 STEEP1 SCAMP1 MYBL2 RPL13 STK26 PRKAR2A YARS1 CLINT1 SEC61A1 DAD1 CHERP CTTN USP11 EEF1A2 CTNNA2 RAB1A MGA EMC1 MDH1 VAPB SRSF6 KHSRP H1-10 TMCO1 SLC25A1 MCM4 HSP90AB1 PSMB2 SLC25A13 CMBL PSMB5 NOP14 HP1BP3 PCID2 APOO AP2A2 ZNF207 MAD2L1 MATR3 STMN1 ALDH5A1 TNPO3 TAF6L SHCBP1 FANCD2 TRAP1 KPNA3 CUL4B CDK4 INTS7

Column: mmc8.xlsx-PROSTAR_POLE4_HU_Outlier_list-Protein_Name
Genes (22): ZPR1 PEF1 DSC1 IFT74 POLE4 UROD APRT TUBG1 RTRAF PDIA3 LENG8 ANP32A CHEK2 PLEKHA6 PRKAR2A AKAP1 RBM20 CD2AP DCP1A PSMA3 PAFAH1B3 ZZZ3
